Source: Rummagene, which extracts columns of genes from supplementary tables. Genes are given as human symbols even where the study used another organism, and not in the table's order.

Genes (44): GPR17, HLA-DRB1, ADHFE1, FCER1G, PRKCQ, CASS4, SFMBT2, MS4A7, NGEF, SYTL2, RNF43, GALNT10, ADAMTS4, PPM1E, CLU, CHRNA2, SOX4, ARRB2, RNF130, MS4A6A, ITGAX, MS4A14, PILRA, INPP5D, APOE, RAPGEF2, SLC29A4, ARID3A, SORL1, PTK2B, ARPC1B, PCP4L1, ALPK1, ARHGAP1, CRH, RIN3, GLDN, USP6NL, OPN5, TMEM144, BIN1, SEZ6L2, SCARA3, MYO1E
Column: ADVS-12-e05021-s002.xlsx-Supplementary_Table_6-Unnamed_6

Genes (122): CNTN2, SLC32A1, HCN1, RGS6, RIMS1, PLCB2, TRIM59, MAN2A1, DCC, GAD1, LSAMP, LRP1, MPPED2, EXT1, FUT9, TBR1, EML6, NCAN, ADGRV1, ERBB4, GPR63, TOX, PPP2R2B, GABBR2, JAM3, ASB3, GRIN2A, SVIP, LAMA4, KLHL29, MYO1E, IPO13, CREB3L1, CKB, TRPC4, GALNT10, VRK2, PDGFRA, ARHGAP9, ELAVL2, INPP4B, NAV1, HTR7, ARHGDIB, KCNN3, KCNA3, INPP5D, NDFIP2, PNMA2, RTN1, DPYD, FGFR1, SV2A, SLAIN1, ARHGAP1, ZNF536, NGEF, SLC17A7, APLP2, GPM6A, SLC4A10, PBXIP1, CTSS, SOX5, SORCS3, CLU, PLCL1, REV3L, PEX5L, CACNB2, PILRA, SCARA3, CNTN4, SIPA1L1, KHDRBS2, NRGN, KCNQ5, PSD2, SEZ6L2, STAB1, PTPRD, CD14, MMP16, ASAP1, HIP1R, ARHGAP5, SOX6, TGFBR1, KCNIP2, RNASE1, ANGPTL2, PPP1R16B, RLBP1, CA14, YPEL2, CHRNA2, ZFYVE21, IGSF9B, KLHL32, RFTN1, PTK2B, PAM, GRIP1, NPTX1, ZNF385B, MSRA, BCL11A, C12orf76, GLTP, TRIM38, HLA-DRB1, SATB2, NTM, NPAS3, CA11, GRIA1, MLC1, AKAP13, MACF1, CD53, RHBDL3, SLC6A1
Column: ADVS-12-e05021-s002.xlsx-Supplementary_Table_7-Unnamed_6

Paper: PMC12591183
